Gene lists read by software from the paper's tables and supplementary files (Rummagene). Names were converted to human gene symbols, whatever the organism studied; row order is not kept.

Genes (803): LNPK ARL3 CCDC82 MYBPC1 ABCB7 KCNA2 LIG3 CC2D2A EIF2B1 EBP COG8 PANK2 MECR LYST EXOSC9 ATP1A3 SYT1 B3GALT6 PEX11B CWF19L1 SLC5A7 B3GAT3 SPAST PEX19 NEK9 GLE1 ZC4H2 AP1S2 SMPD4 UBAP1 SLC6A3 AP5Z1 PRKN VPS13D OFD1 DCTN1 PIGO CHSY1 UBA1 HEATR5B TPK1 FRMD5 RNF216 L2HGDH PNPT1 SPART EXT2 FGFR2 PACS2 CAMTA1 GBA1 CHMP2B SLC35D1 POMGNT1 ADCY6 MED12 ALS2 PEX10 SCLT1 ST3GAL5 PEX3 TMEM240 TRIP4 EDEM3 GDAP2 EXOSC5 EOGT OPHN1 TECPR2 GCDH IBA57 TMEM107 ENTPD1 VPS37A CTBP1 SUOX FBN2 ZNF423 GM2A MYH3 GALC ST3GAL3 COG7 TIMM8A PCCA GNAL PIGM SLC30A9 VPS35L FMR1 SPR SQSTM1 B3GALNT2 SUFU DHCR7 PRPS1 AMPD2 HNRNPH1 TMEM63C PDHX TBC1D23 OGDHL PEX2 FKRP CACNA1E PEX5 MUSK ECEL1 GNE RNASEH2A NT5C2 TINF2 VPS35 FCSK CSPP1 PCYT2 SLC52A2 PIGW MED27 MAGT1 ATAD1 UBA5 ADAMTS15 ZMPSTE24 ALG11 BLOC1S1 TDP2 RIPK4 ALDH5A1 ANTXR2 TOR1A DPM2 TNNI2 CHRNG TARS2 QDPR CHRND HPCA DHCR24 NEFH WASHC5 SCN4A KDM5C POC1B CILK1 KIF21A VCP SNAP25 EVC TRAPPC11 SIGMAR1 NEK1 HTRA2 DNAJC3 IRF6 RFXANK TWNK COX15 BSCL2 EBF3 CHRNA1 ABCA2 DNAJC5 LGI4 PGAP2 WDR73 TMEM67 SLC9A1 ALG9 GFPT1 VPS13B ACO2 TUBA1A DDHD1 SLC6A8 TOGARAM1 OPA3 HACE1 HSPG2 ARG1 CAPRIN1 FUT8 SARS2 HNRNPA1 GRN SOD1 TAF8 NKX2-1 GORAB FIG4 HYLS1 B4GALT1 GNB1 THAP1 ZFYVE26 MYL11 SYNJ1 IFT74 ANO3 TMEM165 NPHP3 GRIN1 CDK16 YY1 FBXL4 PHGDH FOXG1 ECHS1 GBA2 CACNA1G FAM20C SNCA RELN VAPB EVC2 PIGA THG1L GLS UCHL1 FUCA1 AMFR TARDBP COLQ C2CD3 SGCE CHCHD10 KLHL40 POLR3A HPRT1 CTNNB1 FBXO7 KIAA0586 FARS2 DHDDS HARS1 NEB SMN1 BBS1 VPS13A GPAA1 DCC ACTA1 PIGL NPC2 PIP5K1C CSGALNACT1 SCN2A NGLY1 ATP7B PLP1 COL6A1 POMGNT2 NDUFAF6 GTPBP2 DPYSL5 FUS VRK1 NKX6-2 PIGN BCAS3 KIDINS220 PRDX3 ABCD1 FOLR1 SCYL1 SPTAN1 DLD RXYLT1 ATP6V0A2 TPM3 GRID2 STAC3 SERAC1 CHST14 SEPSECS KCNA1 HCFC1 FOXRED1 KCNQ3 WDR45 DNAJC19 BCS1L KLHL41 LRPPRC CYP27A1 FLNC AFG3L2 PDHA1 KIF1A SVIL KCNJ10 PCDH12 SLC17A5 COX10 VAC14 ALG3 TERT ATP1A2 MAG EIF4G1 CLN8 NDUFAF5 VPS16 CHRNB1 TUSC3 FKTN SLC29A3 COL12A1 SLC37A4 VMA22 BICD2 MVK B4GALNT1 TNNT3 FEM1C MT-ATP6 RYR1 TTN ELOVL5 PEX12 PGM3 GLRA1 PNKD COG1 CHST3 BRF1 AIMP1 RAB39B VPS4A POLR3B FLVCR1 COL6A3 DKC1 PGAP3 REEP1 ATAD3A SIL1 RORA TSEN2 PIEZO2 PITRM1 SSR4 ERGIC1 SLC1A3 SELENON ITPR1 ACOX1 ALG8 WDR81 MTRFR MPI MYORG ARSA CLN5 SAMHD1 MPDU1 C19orf12 ARMC9 MAGEL2 PNPLA6 ERCC5 NUP54 MTFMT COA7 POR DARS1 KMT2B SCN8A DAGLA FAR1 PIGV PIBF1 ADGRG6 TTBK2 ROBO3 EIF2B2 OPTN PRDM13 COX20 SRD5A3 NDUFV1 DNMT1 ELOVL4 SETX ADPRS PSEN1 GMPPB SPTBN2 ALG6 ELOVL1 COASY KCND3 FA2H STIM1 TGFBR1 GPT2 KLHL7 GCH1 TREX1 VPS11 MYMK COG4 AP4E1 MTM1 TBC1D24 ACER3 KCNQ2 ERLIN2 ERLIN1 SYNE1 NFASC EXOSC3 PIGS NSRP1 TMEM106B TUBA8 MGAT2 ATP13A2 KCNMA1 FGFR3 MAPK8IP3 MAPT PTS TCTN1 GJC2 HEXB ASCC1 CEP41 ADAR SVBP B4GAT1 CHRNE SLC2A1 CACNB4 IFIH1 YIF1B PRNP FLNA FGF14 GRM1 TSEN15 FTL CA8 EIF2B5 TRPV4 CSF1R KPNA3 SSR3 PUM1 SCARF2 PEX1 APTX INPP5E VPS53 MAL AUH SCN1A TPM2 ARL6IP1 ACSF3 FKBP10 CSTB SLC39A14 CLP1 SLC30A10 ORAI1 DDX3X MTTP GJA1 AAAS ATP6V0A1 ANO10 CRPPA POU4F1 ABHD12 PTF1A AP4S1 EPM2A KIF5A GLDN RNF170 TUBB2B DOK7 ERBB3 GALNT3 AP4M1 TOE1 TDP1 COG6 DSTYK NRCAM TCTN2 XYLT2 EIF2B4 NALCN NDUFA10 NDUFS8 KIF1C NDUFS4 CEP104 ANG SNX14 FILIP1 IRF2BPL BLTP1 MARS2 SACS AP4B1 HIKESHI MFN2 PFN1 CRLF1 GEMIN5 EXOSC8 B9D2 SLC52A3 PRG4 KIAA0753 AHI1 HSPB8 ATP7A KCNK3 ARFGEF3 PMPCA ABAT TCTN3 TMEM231 ZSWIM6 MYOD1 KIF7 STT3A TGFBR2 RAPSN DNM2 GBE1 CLCN2 TMEM138 CRB2 NDUFA12 CHST6 GOSR2 CHMP1A PPP2R5D NDUFS7 GLRX5 ATCAY NHLRC1 FXN IMPDH2 PDGFB DNAJC6 CTSD RARS2 GLI3 TGFB2 TUBB3 LRRK2 XPR1 DYNC1H1 FITM2 SLC6A5 SAR1B LARGE1 ASXL1 NDUFA1 WDR48 PEX14 PARK7 ABHD16A POMK PAX6 FLNB NAXE GNAO1 LETM1 WFS1 TMEM216 LAMA1 PEX16 SURF1 EIF2AK2 MYH8 ATP6AP1 PRKCG KCNN2 ATL1 TOR1AIP1 PDE10A CLN3 POLR3K CACNA1A SLC39A8 ATP8A2 VIPAS39 CAPN1 SLC16A2 SAMD9L DCAF17 NIPA1 ADGRG1 SCYL2 AFG2B PRKRA MOGS B4GALT7 PFKM POMT1 NDUFS1 AGTPBP1 CAD CPT1C PDYN PLOD2 CPLANE1 XYLT1 DOLK SYNGAP1 PLOD1 SLC44A1 MACF1 TAF1 PEX6 HEXA SLC35C1 GFAP ALG12 ALDH3A2 EIF2B3 PIGT DAG1 TGFB3 HECW2 ATP5MC3 CYP2U1 LAMA2 SLC33A1 PINK1 RAB3GAP2 ADAMTS10 TNNT1 TMEM151A COQ4 SLC18A2 SUCLA2 CNTNAP1 DDX59 MAN1B1 CIZ1 DDC STUB1 CHP1 ARX MSTO1 RNASET2 ARL13B TH SPG11 MMACHC CLPP VAMP2 ALG14 SMAD4 OPA1 VAMP1 EN1 TTC19 TGM6 KAT6B CHCHD2 DPM3 COL25A1 HSPD1 REEP2 CBY1 GLRB PGM1 RFT1 DARS2 WDR45B TTPA NUP88 ERCC8 TSEN54 TXNDC15 HPDL CYP7B1 VLDLR DDHD2 TBK1 ERCC6 SLC1A4 UBTF ADCY5 SLC35A2 GLB1 TFG SKI EEF2 HIBCH PEX7 NPC1 COG5 PRICKLE1 B3GLCT NPHP1 GAD1 SLC35A1 L1CAM HTT FAM149B1 CENPF WWOX PEX13 CEP290 PNKP TMEM237 AARS1 VMA12 SLC9A6 SLC25A46 PMPCB VPS33B POMT2 SPG21 STN1 SLC20A2 EXT1 ACTB LARS2 CNTN1 POLG SLC25A15 PI4KA MKS1 RNASEH2B GALNT2 PRRT2 ERCC4 PCCB RTN2 ASAH1 LMX1B ATM PDGFRB SMAD3 ATG7 CHAT CLN6 TSEN34 XRCC1 PLA2G6 CP MRE11 NDUFA2 TPP1 TUBB4A PEX26 ALDH18A1 LMOD3 KCTD17 SLC18A3 DPM1 SEC23B BCAP31 ATP2B3 MTCL1 SLC6A9 CASK PET100 DLAT UBQLN2 COL6A2 AASS CLPB TSPOAP1 PMM2 COQ8A GMPPA PDE2A G6PC3 RNF220 DOCK3 IGHMBP2 KCNC3 MORC2 PTRH2 RNASEH2C CAMK4 INTS11 MINPP1 NPTX1 DNAJC12 RPGRIP1L HSPB1 SPG7 MTPAP CACNA2D2 ALG1 OCLN SLC19A3 DPAGT1 TMEM218 VPS41
Column: 12311_2026_2084_MOESM1_ESM.xlsx-Gene_list-Gene_symbol

Paper: PMC13616843
